Paper: PMC9743561 (part 4 of 5)
Source: Rummagene, which extracts columns of genes from supplementary tables. Genes are given as human symbols even where the study used another organism, and not in the table's order.

Column: 12887_2022_3764_MOESM3_ESM.xlsx-sampleA11-gene_name
Caption: Additional file 3
Genes (1053): A1CF, ABCA8, ABCB6, ABCB8, ABCC2, ABCC3, ABCF1, ABHD12, ABI2, ABLIM1, ABLIM3, ACACB, ACE, ACOT2, ACOT4, ACP5, ACSL3, ACSL4, ACSM2B, ACSS2, ADH1A, ADI1, ADIPOQ, ADPGK, AFG2A, AFG2B, AGPAT1, AGPS, AGR2, AHCYL2, AHSA1, AIDA, AKR1B10, AKR1C1, ALDH1A3, ALDH3B1, ALG1, ALG11, ALG2, ANAPC1, ANAPC4, ANKIB1, ANO10, AP1M2, AP1S1, AP3M2, AP3S2, APPL2, AQP1, AQR, ARAF, ARAP1, ARF5, ARFGAP1, ARFGAP3, ARFGEF1, ARFGEF2, ARHGAP35, ARHGAP5, ARHGEF1, ARHGEF10L, ARHGEF12, ARHGEF15, ARHGEF16, ARHGEF18, ARHGEF40, ARHGEF6, ARHGEF7, ARL6, ARL8A, ARL8B, ARMC6, ARMC8, ARMCX1, ARMCX3, ARSF, ARVCF, ASAP2, ASCC3, ASPH, ATE1, ATG3, ATP2B4, ATP4A, ATP6V1G2, ATXN2L, BAG2, BAG5, BAK1, BASP1, BCAR1, BCCIP, BCR, BIRC6, BLOC1S3, BOP1, BPNT2, BRCC3, BRIX1, BST1, C19orf12, C19orf25, C1QB, C1QC, C2, C2CD5, C4A, C5, C6, C7, C8B, C8G, C9, CAB39L, CACNA2D1, CALML3, CALU, CAMK2B, CAMK2G, CASP6, CASR, CCDC6, CCDC93, CD109, CD276, CD44, CD74, CDC23, CDC40, CDH13, CDH5, CDK11B, CDK3, CDK7, CDK9, CDKN2AIP, CDS2, CELSR1, CEP70, CETN2, CFL2, CGN, CGNL1, CHCHD5, CHCHD6, CHERP, CHID1, CHMP4A, CHST13, CKM, CKMT1A, CKMT2, CLASP2, CLDN2, CLDN7, CLEC18C, CLPX, CLSTN1, CLTCL1, CMTM6, CNOT10, CNOT9, CNTN1, COG1, COG2, COG4, COG5, COG6, COL7A1, COLGALT1, COMMD1, COMMD6, COPG2, COQ7, COQ8B, CORO1A, CORO7, CORO7-PAM16, COX14, CPD, CPM, CPNE2, CPNE6, CPOX, CPSF1, CPSF2, CPSF3, CR1, CREBRF, CRTAP, CRYAA, CRYAB, CRYZL1, CSK, CSNK1G3, CSNK2A2, CSTA, CSTF2T, CSTF3, CTBS, CTNNBL1, CTPS1, CTSG, CTSH, CUL3, CUL5, CUX1, CYFIP1, CYP27B1, CYP3A5, CYRIB, CYS1, DBR1, DCAF7, DCAF8, DCLK1, DCTD, DDX19A, DDX19B, DDX21, DDX24, DDX27, DDX39A, DDX3Y, DDX47, DDX50, DEPTOR, DERL1, DERL2, DES, DHRS1, DHRS3, DHX29, DHX36, DHX40, DHX57, DIAPH1, DIP2A, DIP2B, DIS3L2, DKC1, DMD, DMXL1, DNAJB2, DNAJB4, DNAJC1, DNAJC10, DNAJC13, DNASE2, DNMT1, DNTTIP2, DOCK6, DOCK7, DOCK8, DOLPP1, DPYSL3, DSG2, DST, DTNB, DYNC2H1, DYNLL2, DYNLT1, EBNA1BP2, ECM1, EDEM3, EEF1A2, EFEMP1, EFEMP2, EIF1AY, EIF2B3, EIF3H, ELMO1, ELMO2, ELMOD2, ELOC, ELP1, ELP4, EMC3, EMD, ENDOD1, ENGASE, ENO3, ENPP3, ENTPD1, EPDR1, EPM2AIP1, EPS8, ERAP2, ERGIC1, ERLEC1, ERLIN1, EVPL, EXOC3L4, EXOC6B, EXOC7, EXOC8, EXOG, EXOSC2, EXOSC5, EXOSC6, F2, FABP4, FAM120B, FAM185A, FAM3C, FARP2, FASTKD5, FBLIM1, FBLN5, FBXL8, FBXO22, FBXO7, FDPS, FEN1, FERMT3, FGD4, FGD5, FHOD1, FIBP, FIG4, FKBP11, FKBP1A, FKBP5, FKBP9, FLRT3, FMNL2, FMO3, FMO5, FOLH1, FRYL, FTO, FUCA2, FXR1, FXR2, FYCO1, GADD45GIP1, GAK, GAL3ST1, GALNS, GAPVD1, GBA3, GBF1, GCA, GCAT, GCLM, GEMIN5, GET4, GFM2, GGCX, GIMAP4, GIPC1, GIT1, GK2, GLB1L2, GLMN, GLUD2, GMDS, GNA14, GNAO1, GNG10, GNPDA2, GOLGA2, GOLGA4, GOLGA7, GOLPH3L, GOSR1, GPAA1, GPT2, GRIPAP1, GSDMD, GSTA1, GSTA2, GTF2A1, GTF2F2, GTF3C1, GTF3C4, GTF3C5, GYG1, GYS1, H2AC6, H6PD, HABP4, HACL1, HBG1, HBG2, HBS1L, HCCS, HCLS1, HDAC2, HEXIM1, HK3, HLA-C, HLA-DPB1, HLA-DRB3, HLA-E, HM13, HMGN5, HNF4A, HNRNPA1L2, HOOK1, HOXD8, HPRT1, HSD17B14, HSPA6, HSPB6, HSPB8, HSPE1-MOB4, HTT, HYI, IFI44, IFIT1, IFT27, IGF2BP2, IGF2R, IGFALS, IGSF8, IKBIP, ILKAP, IMP3, INPP4A, INPP5K, INSR, INTS10, INTS9, ITGA2B, ITGA3, ITGAM, ITGAV, ITGB3, ITGB4, ITGB5, ITIH2, ITM2B, ITPR1, JUP, KANK2, KAT7, KCMF1, KCP, KIAA2013, KIDINS220, KIF1A, KIF1B, KIF21A, KIF3A, KLHL22, KPNA6, KRAS, KRT1, KRT10, KRT13, KRT14, KRT16, KRT17, KRT19, KRT2, KRT5, KRT6A, KRT6C, KRT72, KRT73, KRT75, KRT77, KRT78, KRT79, KRT80, LAMA2, LAMA4, LAMB3, LAMP1, LANCL2, LARP7, LBP, LCLAT1, LCMT1, LCN2, LCP1, LETMD1, LIMCH1, LMAN2L, LNPEP, LRCH1, LRP1, LRRC1, LRRC41, LRRC57, LRRC8A, LRRC8C, LRRFIP1, LRRK2, LSM1, LSM12, LSM14A, LSR, LSS, LTBP4, LTF, LUC7L2, LXN, LYAR, LZTFL1, M6PR, MAGED2, MAGOH, MAMDC2, MAN1C1, MAN2B2, MAN2C1, MAP1B, MAP2K3, MAP7D1, MB, MBNL1, MCFD2, MCM3, MED1, MED4, MFGE8, MFN2, MGAT1, MGLL, MIA3, MICAL1, MINK1, MINPP1, MIOS, MLXIPL, MMP7, MNDA, MOB1B, MPDZ, MPG, MPO, MPRIP, MRC1, MRC2, MRM1, MRPL13, MRPL17, MRPL18, MRPL50, MRPL51, MRPL52, MRPL55, MRPS16, MRPS21, MRPS28, MRRF, MSH2, MSH3, MSN, MTA2, MTMR11, MTMR12, MTMR14, MUC1, MUC13, MX1, MX2, MYL6B, MYO1F, MYO1G, MYO5B, MYOF, MZB1, NAA16, NAAA, NANP, NAT10, NAV2, NBAS, NCK2, NCKIPSD, NCOR1, NDUFAF4, NDUFB7, NECAP1, NEDD4, NEDD4L, NEDD8, NELFE, NEU1, NFIA, NFIB, NFKB2, NGFR, NHLRC3, NIPBL, NLN, NME1, NMNAT1, NMT2, NOL3, NOL6, NOL9, NOLC1, NOMO3, NOP2, NOS3, NPHS2, NQO1, NRM, NRP1, NUB1, NUBP1, NUCB2, NUDT8, NUDT9, NUP107, NUP188, NUP205, NUP62, NUP85, NUP98, OAS3, OGFR, OLFML1, OPTN, ORM1, OSBPL10, OSBPL1A, PABPC1L, PAF1, PAK1, PAK2, PAK4, PANK1, PAPLN, PAPPA2, PARG, PARL, PARP14, PARP9, PARS2, PARVB, PBXIP1, PCM1, PCNT, PCOLCE, PCYOX1L, PCYT1A, PCYT1B, PDCD4, PDE12, PDLIM3, PDSS1, PDZD8, PES1, PEX1, PEX11G, PEX19, PEX5, PFKFB2, PGK2, PGM3, PGS1, PHACTR4, PHKA2, PHKG2, PHLDB2, PHYKPL, PI4K2A, PICK1, PIGK, PIGS, PIGT, PIK3C2A, PIK3R1, PIK3R4, PIP4K2A, PIR, PITHD1, PITPNB, PITPNM1, PKN1, PKN2, PKP2, PLA2G4F, PLBD1, PLBD2, PLCB3, PLCD1, PLCD4, PLCG1, PLD3, PLEKHA1, PLEKHO2, PLOD1, PLXNB1, PNKD, PNPLA8, POLG, POLR2B, POLR2E, POSTN, POTEI, POTEJ, PPAT, PPIC, PPIP5K2, PPM1F, PPM1K, PPOX, PPP1R10, PPP1R12C, PPP2R5C, PPP2R5D, PPP2R5E, PPP4C, PRAF2, PREB, PRKAA2, PRKACB, PRKAG1, PRKCD, PRKCZ, PRKG1, PROM1, PRPF40A, PRPF6, PRPSAP2, PRSS1, PRSS2, PRTN3, PSEN1, PSMA4, PSMD14, PSMD4, PSME3, PTDSS2, PTGR3, PTP4A1, PTP4A2, PTPN1, PTPN3, PTPN6, PTPN9, PTPRC, PTPRD, PTPRF, PTPRM, PTX3, PUF60, PXDN, PYGL, RAB11FIP3, RAB12, RAB1A, RAB29, RAB34, RAB35, RAB36, RAB4A, RAB8A, RABGGTA, RAC2, RAD23B, RAD9A, RALB, RALGAPA2, RAP1GDS1, RAP2A, RAP2C, RARS2, RASA1, RASAL1, RBBP7, RBBP9, RBM15, RBM22, RBM3, RBMX, RBMXL1, RCC1, RCN3, RDH10, REN, REPS1, RER1, RFC1, RFC4, RFT1, RHOC, RIC8A, RIGI, RIPK1, RIT1, RNASEL, RNF213, RNF31, RNF40, RNMT, ROGDI, RP2, RPF2, RPL28, RPL35, RPL35A, RPLP1, RPP30, RPS27, RPS6KA1, RPTOR, RRP12, S100A1, S100A2, SAMHD1, SART1, SBF1, SCAF8, SCAMP1, SCARB2, SCYL3, SDCBP, SDF2L1, SDR39U1, SEC11C, SEC16A, SEC22A, SEC24C, SEC24D, SEC61A1, SEC61B, SEC63, SEL1L, SEMA4B, SEPSECS, SGCD, SGK3, SGPL1, SH3BGRL3, SH3BP1, SH3KBP1, SHOC2, SLC12A2, SLC12A7, SLC12A9, SLC16A2, SLC16A4, SLC17A3, SLC17A5, SLC25A18, SLC25A22, SLC25A5, SLC25A6, SLC27A1, SLC28A1, SLC2A2, SLC2A9, SLC34A1, SLC39A11, SLC39A5, SLC9A3, SLCO4C1, SLIT2, SLTM, SMAD2, SMAD3, SMAP2, SMARCA1, SMARCA4, SMARCA5, SMARCB1, SMARCD3, SMC3, SMCHD1, SMTN, SMURF1, SMYD5, SNRPF, SNTB2, SNX30, SNX7, SNX8, SOAT1, SORT1, SPART, SPATS2L, SPCS3, SPG21, SPIN1, SPON1, SPP2, SPTLC2, SQSTM1, SRA1, SREK1, SRM, SRP54, SRPRB, SRR, SRSF3, SSH3, STAB1, STAT1, STAT2, STAT3, STK25, STRN4, STT3B, STX18, STX5, STX6, STXBP1, SUMF2, SUPT5H, SVIL, SYNE1, SYNE3, SYNM, TAB1, TAF15, TAGLN3, TAMM41, TAOK3, TAP1, TAP2, TATDN1, TBC1D5, TBC1D9B, TBCK, TBL2, TBL3, TBXAS1, TCEA1, TCIRG1, TCP11L1, TEAD1, TEFM, TFCP2, THAP9, THBS4, THEM6, THOC6, THSD4, THUMPD3, TIMM10, TIMM8B, TIMMDC1, TINAGL1, TIPRL, TJP3, TK2, TLN2, TM9SF2, TMBIM1, TMCC3, TMEM14C, TMEM160, TMEM161A, TMEM167A, TMEM252, TMEM50B, TMEM63A, TMEM65, TMEM70, TMEM94, TMPPE, TMX2, TNFAIP2, TNPO3, TOR1A, TP53BP1, TP53RK, TPM2, TPM4, TPP2, TPPP, TPRKB, TPRN, TRADD, TRAPPC1, TRAPPC11, TRAPPC3, TRIM26, TRIM3, TRIM38, TRIM47, TRIM56, TRMT11, TRMT61A, TRMU, TRRAP, TSC22D2, TSG101, TSLIG3A, TSNAX, TTC19, TTC21B, TTC36, TTC39B, TUBA1A, TUBB1, TUBB2A, TUBB2B, TUBB3, TUBB4A, TUBG1, TWF2, UBA3, UBE2L6, UBE2V2, UBE3C, UBE4A, UBL4A, UBQLN2, UBR4, UBR5, UBXN4, UBXN7, UFC1, UFSP2, UMOD, UNC13B, UNC45A, UQCC1, USP15, VAMP7, VASP, VBP1, VCAM1, VIPAS39, VPS11, VPS13C, VPS18, VPS33A, VPS52, VPS53, VTI1B, VTN, VWA2, VWA5A, VWF, WDR37, WDR7, WDR81, WIPF1, XAB2, XPO4, XPOT, XRN2, YBX3, YLPM1, YME1L1, YTHDF2, ZBTB20, ZC3H15, ZC3HAV1, ZC3HC1, ZER1, ZFP42, ZFYVE19, ZNF512

Column: 12887_2022_3764_MOESM3_ESM.xlsx-sampleB1-gene_name
Caption: Additional file 3
Genes (866): A1CF, AAAS, ABCA8, ABCB6, ABCB8, ABCF1, ABHD12, ABLIM1, ACE, ACOT2, ACP5, ACSL3, ACSL4, ACSM2B, ACSS2, ADGRG1, ADH1A, ADI1, ADPGK, AFG2B, AGPAT1, AGPS, AHCYL2, AHSA1, AIDA, AKR1C1, ALDH3B1, ALG1, ALG2, ALG3, ANK1, ANO10, AP1S1, AP3M2, AP3S2, AP5Z1, APOC1, APPL2, AQP1, ARAF, ARAP1, ARF5, ARFGAP3, ARFGEF1, ARFGEF2, ARHGAP35, ARHGAP5, ARHGDIB, ARHGEF10L, ARHGEF12, ARHGEF16, ARHGEF18, ARHGEF6, ARHGEF7, ARL6, ARL8A, ARL8B, ARMC8, ARPIN-AP3S2, ARSF, ARVCF, ASAP2, ASMTL, ASPH, ATE1, ATG3, ATG4B, ATP2B4, ATP4A, ATP6V1G2, ATXN2L, AVL9, BAG2, BAG5, BASP1, BIRC6, BPGM, BRCC3, BRIX1, BSND, BST1, C11orf96, C17orf75, C1QB, C1QC, C2CD5, C4A, C5, C6, C7, C9, CAB39L, CACNA2D1, CALML3, CALML4, CALU, CAMK2B, CAMK2G, CASP14, CASP6, CASR, CCDC158, CCDC6, CCDC93, CD151, CD163, CD34, CD44, CD59, CD74, CD99L2, CDC40, CDC42BPA, CDC50A, CDH13, CDK11B, CDS2, CELSR3, CFL2, CGN, CGNL1, CHAMP1, CHCHD4, CHCHD6, CHID1, CHKB, CHLSN, CHMP4A, CHMP5, CHTOP, CKMT1A, CKMT2, CLASP2, CLCN5, CLEC18C, CLPX, CLTCL1, CMPK2, CNOT10, CNOT9, CNTROB, COG1, COG2, COG4, COG5, COL4A5, COL7A1, COLGALT1, COMMD1, COPG2, COPS6, COQ8B, CORO1A, CORO7, CORO7-PAM16, CPD, CPM, CPNE2, CPNE6, CPOX, CPSF1, CPSF2, CPSF3, CPSF4, CPSF7, CR1, CRYAA, CRYAB, CRYZL1, CSK, CSTA, CSTF3, CTNNBL1, CTSG, CTSH, CUL3, CUL5, CUX1, CYBB, CYFIP1, CYP3A5, CYRIB, CYS1, DBR1, DCAF8, DCTD, DDX19A, DDX19B, DDX21, DDX27, DDX39A, DDX3Y, DDX50, DEPTOR, DERL1, DES, DHRS2, DHRS3, DHX16, DHX29, DIAPH1, DIS3L2, DKC1, DMD, DMXL1, DNAH7, DNAJB2, DNAJC1, DNAJC10, DNAJC13, DNAJC9, DOCK7, DOCK8, DOK3, DPF2, DPYSL3, DTNB, DTX3L, DYNC2H1, DYNLL2, DYNLT1, EBNA1BP2, EEF1A2, EIF1AY, EIF2B3, EIF3H, EIF4EBP2, ELMO1, ELMO2, ELOC, ELP1, EMC3, EMD, ENDOD1, ENGASE, ENO3, EPDR1, EPM2AIP1, EPS8, ERBB2, ERGIC1, ERLIN1, ESAM, EVPL, EXOC3L4, EXOC5, EXOC6B, EXOC7, EXOC8, EXOG, EXOSC6, F2, FAM120B, FAM185A, FAM3C, FBLIM1, FBLN5, FBXO22, FBXO7, FDPS, FEN1, FERMT3, FGD5, FIBP, FKBP11, FKBP1A, FKBP5, FLG2, FLRT3, FMNL2, FMO5, FOLH1, FTO, FUCA2, FXR1, FXR2, GADD45GIP1, GAK, GAL3ST1, GALNS, GAPVD1, GBF1, GCA, GFM2, GGA2, GHITM, GIMAP4, GIPC1, GIT1, GIT2, GK2, GLIPR2, GLMN, GLUD2, GMDS, GNA14, GNAO1, GNG10, GNPDA2, GNPNAT1, GOLGA2, GOLGA4, GOSR1, GOSR2, GPC6, GPNMB, GPT2, GRB7, GRIPAP1, GSPT1, GSTA1, GSTA2, GTF3C5, GUK1, GYS1, H2AC6, HACL1, HAX1, HBG1, HBG2, HCCS, HDAC2, HEATR3, HIGD2A, HLA-C, HLA-DPB1, HLA-DQA1, HLA-DRB3, HLA-DRB4, HLA-E, HM13, HNF4A, HNRNPA1L2, HOOK1, HOOK3, HPRT1, HSCB, HSD17B14, HSPA14, HSPA6, HSPB6, HSPB8, HSPBP1, HSPE1-MOB4, HTT, IFIT1, IFITM1, IFT20, IFT27, IGF2BP2, IGF2R, IKBIP, ILKAP, IMP3, INPP4A, INPP5K, INTS3, IRF9, ISCU, ISG15, ITGA3, ITGAM, ITGAV, ITGB4, ITIH2, ITM2B, ITPR1, JMJD6, JUP, KANK2, KANK3, KAT7, KCP, KPNA6, KRAS, KRT1, KRT10, KRT13, KRT14, KRT16, KRT17, KRT19, KRT2, KRT5, KRT6A, KRT6C, KRT72, KRT73, KRT75, KRT77, KRT79, KRT80, LAMA4, LAMP1, LARP7, LBP, LCP1, LETMD1, LGALSL, LIMCH1, LIMS1, LIMS2, LMAN2L, LMBRD1, LNPEP, LRCH1, LRP1, LRRC1, LRRC57, LRRC8A, LRRFIP1, LSM1, LSM14A, LSP1, LSS, LTBP4, LUC7L, LUC7L2, LXN, LZTFL1, MAGOH, MAN1C1, MAN2C1, MAP2K3, MAP2K4, MAPK8, MARK2, MBNL1, MBNL2, MCAM, MCM3, MED1, MFGE8, MFN2, MGLL, MIA3, MICAL3, MIEN1, MINK1, MINPP1, MLXIPL, MNDA, MOB1B, MPRIP, MRC2, MRM1, MRPL13, MRPL17, MRPL18, MRPL3, MRPL33, MRPL46, MRPL50, MRPL52, MRPL53, MRPL55, MRPS16, MRPS18A, MRPS21, MRPS28, MRPS33, MSH3, MSN, MTA2, MTMR11, MTMR12, MTMR14, MUC1, MUC13, MX1, MX2, MYCBP, MYL6B, MYO5B, MYOF, NAA16, NAA25, NADSYN1, NASP, NAT10, NBAS, NCKIPSD, NCOA5, NDUFA7, NDUFB7, NDUFC2, NECAP1, NEDD4L, NEDD8, NELFA, NEU1, NHLRC3, NHP2, NIPBL, NME1, NMNAT1, NOL3, NOLC1, NOMO3, NOP2, NPC1, NRM, NRP1, NT5E, NUBP1, NUBPL, NUCB2, NUDT8, NUDT9, NUMB, NUP153, NUP188, NUP205, NUP85, NUP98, OAS2, OAS3, OLFML1, OMA1, ORM1, OSBPL10, OSBPL1A, PABPC1L, PACS1, PAF1, PAK1, PAK2, PAPLN, PAPOLA, PARG, PARS2, PARVB, PBXIP1, PCDH1, PCDH11X, PCNP, PCOLCE, PCYOX1L, PCYT1A, PCYT1B, PDCD4, PDE12, PDF, PDPK1, PELO, PES1, PEX1, PEX11G, PEX14, PFKFB2, PGK2, PGM3, PHLDB2, PHYHIPL, PHYKPL, PI4K2A, PICK1, PIGK, PIGS, PIK3C2A, PIK3CA, PIK3CG, PIK3R4, PIP4K2A, PIR, PITHD1, PITPNB, PKN1, PKN2, PKP2, PLA2G15, PLBD1, PLBD2, PLCB3, PLCD1, PLD3, PLEKHA1, PLEKHF2, PLEKHO2, PLIN2, PNKD, PNN, PNPLA8, POLR1C, POLR2B, POLR2E, POSTN, POTEI, POTEJ, PPIC, PPM1F, PPM1H, PPM1K, PPM1L, PPOX, PPP1R1A, PPP1R9B, PPP2R5D, PPP2R5E, PPP4C, PRAF2, PREB, PRKAA2, PRKACB, PRKACG, PRKAG1, PRKAR1B, PRKCD, PRPF38A, PRPF40A, PRPSAP2, PRSS1, PRSS2, PSMA4, PSMD14, PSMD4, PSME3, PTBP2, PTDSS2, PTGR3, PTPN1, PTPN6, PTPN9, PTPRD, PTPRG, PTPRS, PUF60, PXDN, PYGL, QRSL1, RAB12, RAB1A, RAB25, RAB29, RAB35, RAB3GAP1, RAB3IL1, RAB4A, RAB8A, RABGGTA, RABL3, RAC2, RAD23B, RALB, RAP2A, RAP2C, RASA1, RASAL1, RBBP7, RBBP9, RBM22, RBM3, RBMS1, RBMX, RBMXL1, RCC1, RFT1, RHOC, RIC8A, RIGI, RNASEL, RNF213, RNF31, RNMT, ROGDI, RP2, RPF2, RPL28, RPLP1, RPP30, RPRD1A, RPS27, RPS6KA1, RPTOR, RRP12, S100A1, S100A2, S100A7, S100A7A, S100A9, SAMHD1, SART1, SCAF8, SCARB1, SCARB2, SDR39U1, SEC16A, SEC24C, SEC63, SEPSECS, SF3B5, SFRP1, SFXN4, SGPL1, SH3GL2, SHBG, SLC12A9, SLC17A5, SLC22A5, SLC25A18, SLC25A22, SLC25A36, SLC25A5, SLC25A6, SLC27A1, SLC2A2, SLC2A9, SLC34A1, SLC39A14, SLCO4C1, SLTM, SMAD1, SMAD2, SMAD3, SMAP2, SMARCA1, SMARCA4, SMARCA5, SMARCB1, SMC3, SMCHD1, SMIM1, SMTN, SMYD3, SMYD5, SNF8, SNTB2, SNX30, SORT1, SPART, SPATS2L, SPG21, SPON1, SPTLC2, SREK1, SRM, SRP54, SRPRB, SRSF3, STAB1, STAM2, STAT1, STAT2, STAT3, STAT5B, STK10, STK25, STT3B, STXBP1, SUMF2, SUMO1, SUPT5H, SVIL, SYAP1, SYNGR2, TAF15, TAMM41, TAOK3, TAP1, TAP2, TBC1D15, TBC1D5, TBC1D9B, TBCE, TBCK, TBL2, TBL3, TCEA1, TCEAL4, THEM6, THOC6, THSD4, THUMPD3, TIA1, TIMM9, TINAGL1, TIPRL, TK2, TLN2, TM9SF2, TMBIM1, TMCC3, TMEM167A, TMEM50B, TMEM63A, TMEM65, TMEM70, TNFAIP2, TNPO3, TOMM7, TP53BP1, TP53RK, TPM2, TPM4, TPP2, TPPP, TPRKB, TPRN, TRAPPC1, TRAPPC11, TRAPPC3, TREH, TRIM21, TRMT61A, TRMU, TSC22D2, TSG101, TSLIG3A, TSNAX, TSSC4, TTC39B, TUBA1A, TUBB1, TUBB2A, TUBB2B, TUBB3, TUBB4A, TUBG1, TWF2, UBA3, UBA5, UBE2D1, UBE2V2, UBE3C, UBE4A, UBLCP1, UBQLN2, UBR4, UBXN4, UFC1, UFSP2, UMOD, UNC119, UNC45A, VAMP7, VARS2, VASP, VBP1, VCAM1, VIPAS39, VPS11, VPS13C, VPS33A, VPS52, VPS53, VTI1B, VTN, VWA5A, VWF, WARS2, WDR37, WDR5, WDR7, WDR81, WIPF1, WLS, XPO4, XPOT, XRN2, YBX3, YLPM1, YTHDF2, ZC3H15, ZC3HAV1, ZFYVE19, ZNF512

Column: 12887_2022_3764_MOESM3_ESM.xlsx-sampleB2-gene_name
Caption: Additional file 3
Genes (849): A1CF, AADAT, ABCB6, ABCB8, ABCC2, ABCF1, ABHD12, ABI2, ABLIM1, ABLIM3, ACE, ACOT2, ACOT4, ACP5, ACSL3, ACSL4, ACSM2B, ACSM5, ACSS2, ADH1A, ADI1, ADPGK, AFG2A, AGPAT1, AGPS, AGXT, AHCYL2, AHSA1, AIDA, AKR1C1, AKT1, ALDH1A3, ALDH3B1, ALG1, ALG11, ALG13, ALG3, ALG5, ANAPC4, ANGPTL3, ANKIB1, AP1M2, AP1S1, AP3M2, AP3S2, APOC2, APPL2, AQP1, AQR, ARAP1, ARF5, ARFGAP3, ARFGEF1, ARFGEF2, ARHGAP35, ARHGAP5, ARHGDIB, ARHGEF10L, ARHGEF12, ARHGEF15, ARHGEF18, ARHGEF6, ARHGEF7, ARL6, ARL8A, ARL8B, ARMC6, ARMC8, ARMCX2, ARPP19, ARSF, ARVCF, AS3MT, ASAP2, ASPH, ATE1, ATG3, ATG4B, ATP2B4, ATP4A, ATP6V1G2, AVL9, BAG5, BASP1, BCCIP, BCR, BIRC6, BOP1, BPNT2, BRIX1, C17orf75, C19orf12, C19orf25, C4A, C5, C6, C8B, C9, CAB39L, CALML3, CALML4, CALU, CAMK2B, CAMK2G, CASP6, CASR, CCDC6, CCDC9, CCDC93, CD151, CD44, CD93, CD99L2, CDH13, CDH5, CDK11B, CDKN2AIP, CDS2, CEP70, CETN2, CFL2, CGNL1, CHAD, CHAMP1, CHCHD4, CHCHD5, CHCHD6, CHID1, CKMT1A, CKMT2, CLASP2, CLCN5, CLDN2, CLEC18C, CLNS1A, CLPX, CLTCL1, CNTROB, COG1, COG6, COL4A5, COLGALT1, COMMD6, COPG2, COPS6, COQ7, COQ8B, CORO7, CORO7-PAM16, COX17, COX6A1, CPM, CPNE2, CPNE6, CPSF1, CPSF2, CPSF3, CPSF4, CPSF7, CR1, CRYAA, CRYAB, CSDC2, CSK, CSNK2A2, CSTF2T, CSTF3, CTBS, CTNNBL1, CTSH, CUL3, CUL5, CUX1, CYFIP1, CYP17A1, CYP27B1, CYP51A1, CYRIB, DBR1, DCTD, DDHD2, DDX19A, DDX19B, DDX21, DDX27, DDX39A, DDX3Y, DDX47, DEPTOR, DERL1, DES, DHCR7, DHRS1, DHRS2, DHRS3, DHX29, DHX36, DHX40, DIAPH1, DIP2A, DKC1, DMD, DMXL1, DNAH7, DNAJB2, DNAJC1, DNAJC13, DNAJC3, DNASE2, DOCK6, DOCK8, DOK3, DOLPP1, DPF2, DPYSL3, DSC1, DSG1, DSG2, DST, DTNB, DYNLL2, DYNLT1, EBNA1BP2, ECM1, EEF1A2, EIF2B3, EIF3H, ELMO1, ELMO2, ELMO3, ELN, ELP1, EMD, ENDOD1, ENO3, ENPP3, EPDR1, EPM2AIP1, EPS8, ERGIC1, ERLIN1, ESAM, EXOC3L4, EXOC5, EXOC6B, EXOC8, EXOG, EXOSC6, F2, FABP4, FAM107B, FAM3C, FASTKD5, FBLIM1, FBLN5, FBXL8, FBXO17, FBXO22, FBXO7, FDPS, FERMT3, FGD4, FIBP, FIG4, FKBP1A, FKBP5, FLG2, FLRT3, FMNL2, FMO5, FOLH1, FTO, FUCA2, FXR1, FXR2, GADD45GIP1, GAK, GAL3ST1, GALNS, GBA3, GBF1, GCA, GCAT, GET4, GGA2, GHITM, GIMAP4, GIPC1, GK2, GLB1L2, GLMN, GLUD2, GLUL, GMDS, GNA14, GNAO1, GNPDA2, GNPNAT1, GOLGA2, GOLGA4, GOLM1, GOSR1, GOSR2, GPT2, GSPT1, GSTA1, GSTA2, GSTM1, GSTM4, GTF3C1, GTF3C4, GYS1, H2AC6, H6PD, HABP4, HACL1, HBG1, HBG2, HCLS1, HDAC2, HEATR3, HERC4, HIF1AN, HIGD2A, HK3, HLA-C, HLA-DPB1, HLA-DRB3, HLA-E, HM13, HMGN5, HNF4A, HNRNPA1L2, HOOK1, HPRT1, HSBP1, HSD17B14, HSPA14, HSPA6, HSPB6, HSPBP1, HSPE1-MOB4, HTRA1, HTT, HYDIN, IFITM1, IFT140, IGF2BP2, IGF2R, IGFALS, IKBIP, ILKAP, INPP5K, INSR, INTS3, ISG15, ITGA3, ITGAV, ITGB4, ITIH2, ITPR1, ITSN2, JUP, KANK2, KAT7, KCNJ10, KCP, KIAA2013, KIDINS220, KIF1A, KIF1B, KPNA6, KRAS, KRT1, KRT10, KRT13, KRT14, KRT16, KRT17, KRT19, KRT2, KRT5, KRT6A, KRT6C, KRT72, KRT73, KRT75, KRT77, KRT78, KRT79, KRT80, KYAT1, LAMA4, LAMP1, LANCL2, LARP7, LBP, LCLAT1, LCMT1, LCN2, LCP1, LETMD1, LGALSL, LIMS1, LIMS2, LMAN2L, LMF1, LNPEP, LPCAT2, LRCH1, LRP1, LRRC1, LRRC57, LRRFIP1, LRRFIP2, LSM1, LSM14A, LSS, LTBP4, LUC7L2, LZTFL1, M6PR, MAGED2, MAGOH, MAN1C1, MAN2C1, MAP2K3, MAP2K4, MBNL1, MBNL2, MCM3, MED1, MFGE8, MGLL, MIA3, MICAL1, MICAL3, MIMS2, MINDY1, MINK1, MINPP1, MIOS, MOB1B, MOCS3, MPDZ, MPRIP, MRC2, MRM1, MRPL13, MRPL18, MRPL3, MRPL33, MRPL46, MRPL50, MRPL52, MRPL53, MRPL55, MRPS15, MRPS16, MRPS18A, MRPS21, MRPS28, MRPS33, MRRF, MSN, MTA2, MTMR14, MTX3, MUC1, MUC13, MYL6B, MYO5B, MYOF, NAA16, NAAA, NADSYN1, NBAS, NCKIPSD, NCOA5, NDUFA7, NDUFAF4, NDUFB7, NDUFC2, NEDD4, NEDD4L, NEDD8, NEU1, NEXN, NHLRC3, NHP2, NLN, NME1, NMNAT1, NOL3, NOL9, NOMO3, NOP2, NT5DC1, NUBP1, NUBPL, NUCB2, NUDT8, NUDT9, NUP205, NUP62, NUP85, NUP98, OAS3, OLFML1, OMA1, OPTN, ORM1, OSBPL10, PABPC1L, PAFAH2, PAK2, PAPLN, PARL, PARS2, PARVB, PCBD2, PCDH11X, PCNT, PCOLCE, PCYT1A, PCYT1B, PDCD4, PDF, PDPK1, PES1, PEX1, PEX11G, PEX14, PEX5, PFKFB2, PGK2, PGM3, PHACTR4, PHKA2, PHKG2, PHLDB2, PHYKPL, PI4K2A, PICK1, PIGK, PIGS, PIGT, PIK3CA, PIK3CB, PIK3CG, PIK3R4, PIP4K2A, PITHD1, PKN1, PKP2, PLA2G4F, PLBD2, PLCB3, PLCD1, PLD3, PLEKHA1, PLEKHF2, PLEKHO2, PLXNB1, PNKD, POLR1C, POLR2B, POLR2I, POSTN, POTEI, POTEJ, PPIC, PPM1F, PPOX, PPP1R10, PPP1R1A, PPP1R9B, PPP2R5D, PPP4C, PPP6R2, PRAF2, PREB, PRKAA2, PRKACB, PRKAG1, PRKCD, PRPF38A, PRPF6, PRPSAP2, PRRC1, PRSS1, PRSS2, PSMA4, PSMD14, PSMD4, PSME3, PTBP2, PTGR3, PTPRD, PTPRF, PTPRG, PTPRS, PUF60, PXK, PYGL, QRSL1, RAB11FIP3, RAB12, RAB1A, RAB25, RAB29, RAB34, RAB35, RAB3GAP1, RAB3IL1, RAB8A, RABGGTA, RABL3, RAC2, RAD23B, RALB, RALGAPA2, RAP2A, RAP2C, RASA1, RBBP7, RBBP9, RBM17, RBM3, RBMS1, RBMX, RBMXL1, RDH10, RFC1, RHOC, RIC8A, RIPK1, RNASEL, RNF14, RNF170, RNF31, ROGDI, RP2, RPF2, RPL28, RPL35A, RPLP1, RPRD1A, RPS27, RPS6KA1, S100A1, S100A6, SAMHD1, SBF1, SCAF8, SCARB2, SCO1, SDHAF1, SDR39U1, SEC11C, SEC16A, SEC24C, SEL1L, SEPSECS, SFXN4, SGK3, SGPL1, SH3BGRL3, SH3GL2, SLAIN2, SLC12A7, SLC12A9, SLC16A4, SLC17A5, SLC22A5, SLC25A36, SLC25A5, SLC25A6, SLC2A2, SLC2A9, SLC34A1, SLC37A4, SLCO4C1, SLIT2, SMAD2, SMAD3, SMAP2, SMARCA1, SMARCA4, SMARCA5, SMARCB1, SMC3, SMG7, SMIM1, SNAP29, SNTA1, SNTB2, SNX30, SORL1, SPART, SPATS2L, SPCS3, SPG11, SPIN1, SPON1, SPP2, SPTLC2, SRA1, SREK1, SRM, SRP54, SRPRB, SRSF3, STAM2, STAT1, STAT3, STK25, STRN4, STT3B, STX18, STX5, STXBP1, SUMF1, SUMF2, SUPT5H, SVIL, SYAP1, SYNE1, SYNE3, TAF15, TAMM41, TAOK3, TAP1, TATDN3, TBC1D15, TBC1D9B, TBCE, TBCK, TBL2, TBL3, TCEA1, TEFM, TFAP2A, TFB2M, TGFBR3, THEM6, THNSL2, THOC6, THSD4, TIA1, TIMM9, TIMMDC1, TINAGL1, TIPRL, TJP3, TK2, TLN2, TM9SF2, TMEM14C, TMEM160, TMEM161A, TMEM167A, TMEM50B, TMEM63A, TMEM65, TMEM70, TMEM9, TMX2, TNPO3, TOMM7, TP53RK, TPM2, TPM4, TPP2, TPRKB, TRADD, TRAPPC1, TRAPPC3, TREH, TRMT1, TRMT11, TRMT61A, TRMU, TSG101, TSLIG3A, TSNAX, TTC19, TTC36, TTC39B, TUBA1A, TUBB1, TUBB2A, TUBB2B, TUBB3, TUBB4A, TUBG1, TWF2, UBA3, UBA5, UBE2D1, UBE2V2, UBE3C, UBE4A, UBL4A, UBQLN2, UBR4, UBR5, UBXN7, UFC1, UFSP2, UMOD, UNC119, UNC45A, UQCC1, USE1, USP15, VARS2, VASP, VBP1, VIPAS39, VPS11, VPS13C, VPS18, VPS33A, VPS52, VTI1B, VTN, VWA2, VWA5A, WARS2, WDR26, WDR37, WDR7, WDR81, WIPF1, WLS, XAB2, XPO4, XRN2, YBX3, YIPF6, YLPM1, YME1L1, ZC3H15, ZC3HAV1, ZC3HC1, ZER1, ZFP42, ZFYVE19

Column: 12887_2022_3764_MOESM3_ESM.xlsx-sampleB3-gene_name
Caption: Additional file 3
Genes (766): A1CF, AAAS, AAMDC, ABCB6, ABCB8, ABCF1, ABHD12, ABI2, ABLIM1, ACE, ACOT2, ACSL3, ACSL4, ACSM2B, ACSS2, ADH1A, ADI1, ADPGK, AGFG2, AGPAT1, AGPS, AHCYL2, AHSA1, AIDA, AKAP1, AKR1C1, AKT1, ALDH3B1, ALG2, ALG5, ANK1, ANXA9, AP1S1, AP3M2, AP3S2, APOC2, APPL2, AQP1, ARAP1, ARF5, ARFGEF1, ARFGEF2, ARHGAP35, ARHGDIB, ARHGEF1, ARHGEF10L, ARHGEF12, ARL6, ARL8A, ARL8B, ARMCX1, ARMCX2, ARPIN-AP3S2, ARSF, ARVCF, ASAP2, ASB18, ASMTL, ASPH, ATE1, ATG3, ATP2B4, ATP4A, ATP6V1G2, ATXN2L, BASP1, BCR, BOP1, BPGM, BPNT2, BRCC3, BRIX1, BSND, BST1, C17orf75, C19orf25, C1QC, C1R, C4A, C5, C6, C7, C8B, C9, CAB39L, CACNA2D1, CALML3, CALML4, CALU, CAMK2B, CAMK2G, CASP6, CASR, CCDC6, CCDC9, CCDC93, CD34, CD44, CD59, CD74, CD93, CDC23, CDC42BPA, CDH13, CDK11B, CDK6, CDKN2AIP, CDS2, CELSR1, CFDP1, CFHR2, CFL2, CGNL1, CHAMP1, CHD6, CHERP, CHID1, CHKB, CHMP4A, CHMP5, CKM, CKMT1A, CKMT2, CLASP2, CLCN5, CLPX, CLTCL1, CNPY4, CNTN1, COG1, COG2, COG4, COG5, COG6, COL2A1, COL4A5, COLGALT1, COPG2, COPS6, COQ8B, CORO1A, CORO7, CORO7-PAM16, COX6A1, CPM, CPNE2, CPNE6, CPSF1, CPSF3, CPT1B, CR1, CRYAB, CRYZL1, CSK, CSNK2A2, CSPG4, CSTF2T, CSTF3, CTNNBL1, CTPS1, CTSG, CTSH, CUL3, CUL5, CUX1, CYFIP1, CYP1B1, CYP51A1, CYRIB, CYS1, DBR1, DDX19A, DDX19B, DDX27, DDX39A, DDX3Y, DDX50, DERL1, DES, DHCR7, DHRS1, DHX36, DHX40, DIAPH1, DKC1, DMXL1, DNAJB4, DNAJC10, DNAJC13, DNAJC9, DNASE2, DOCK6, DOCK7, DOLPP1, DPM3, DPYSL3, DSG2, DTNB, DYNC2H1, DYNLL2, DYNLT1, ECM1, EEF1A2, EFEMP2, EIF1AY, ELMO2, ELMOD2, ELP1, EMD, ENDOD1, ENO3, ENY2, EPCAM, EPM2AIP1, EPS8, ERAP2, ERBB2, ERGIC1, ERLIN1, ESAM, EVPL, EXOC3L4, EXOC6B, EXOC7, EXOSC5, EXOSC6, F2, FABP4, FAM107B, FAM120B, FAM3C, FBLIM1, FBLN5, FBXO7, FEN1, FGF2, FIBP, FKBP1A, FKBP9, FLG2, FMNL2, FOLH1, FOXK1, FUCA2, FXR1, FXR2, GADD45GIP1, GALNS, GAPVD1, GBF1, GCA, GGA2, GHITM, GIMAP4, GIPC1, GIT1, GIT2, GK2, GLIPR2, GLUD2, GMDS, GNA14, GNAO1, GNPDA2, GOLGA2, GOLGA4, GOLGA7, GOLM1, GOSR1, GPNMB, GSPT1, GSTA1, GSTA2, GSTM1, GSTM4, GTF2A1, GTF2F2, GTF3C1, GYG1, GYS1, H2AC6, H6PD, HAX1, HBG1, HBG2, HDAC2, HEATR3, HERC4, HIGD2A, HK3, HLA-C, HLA-DPB1, HLA-DQA1, HLA-DRB3, HLA-E, HM13, HMBS, HMGB3, HMGN5, HNRNPA1L2, HOOK1, HOOK3, HPRT1, HSD17B2, HSPA6, HSPBP1, HSPE1-MOB4, HYDIN, HYI, IFIT1, IFIT3, IFITM1, IGF2BP2, IGF2R, IKBIP, ILKAP, INPP5K, IQSEC1, ISG15, ITGA2B, ITGA3, ITGAV, ITIH2, ITIH3, ITM2B, ITPR1, JUP, KANK2, KANK3, KCP, KIDINS220, KPNA6, KRAS, KRT1, KRT10, KRT13, KRT14, KRT16, KRT17, KRT19, KRT2, KRT5, KRT6A, KRT6C, KRT72, KRT73, KRT75, KRT77, KRT79, LAMA4, LAMP1, LANCL2, LBP, LCP1, LIMCH1, LIMS1, LMAN2L, LNPEP, LPCAT2, LRP1, LRRC1, LRRC45, LRRC57, LRRFIP1, LSM1, LSM14A, LSM14B, LSR, LSS, LUC7L, LUC7L2, LXN, LZTFL1, MAGED2, MAGOH, MAN2B2, MAN2C1, MAP1B, MARK2, MBD1, MBNL1, MBNL2, MCAM, MCM3, MCM7, MED1, MELTF, MFAP2, MFN2, MGAT1, MGLL, MIA3, MICAL3, MINK1, MIOS, MOB1B, MOCS3, MPO, MPRIP, MRC2, MRM1, MRPL13, MRPL18, MRPL3, MRPL46, MRPL53, MRPL55, MRPS12, MRPS16, MRPS18A, MRPS33, MSH3, MSN, MTA2, MTMR14, MUC1, MX1, MX2, MYL6B, MYO1F, MYO5B, MYOF, NAA16, NASP, NCK2, NCKIPSD, NCOA5, NDUFA7, NDUFB7, NDUFC2, NECAP1, NEDD4, NEDD4L, NEDD8, NELFA, NEU1, NHP2, NLN, NME1, NMNAT1, NMT2, NOL3, NOLC1, NOMO3, NOS3, NPC1, NPR1, NRM, NRP1, NUBP1, NUCB2, NUDT8, NUP153, NUP188, NUP205, NUP62, NUP98, NXN, OAS2, OAS3, OGFR, OLFML1, OMA1, ORM1, PABPC1L, PACS1, PAK2, PANK1, PAPLN, PARS2, PARVB, PBXIP1, PCBD2, PCDH1, PCDH11X, PCMTD1, PCNP, PCYOX1L, PCYT1A, PCYT1B, PDCD4, PDE12, PEX11G, PEX14, PFKFB2, PGK2, PGM3, PGS1, PHF2, PHKA2, PHLDB2, PI4K2A, PIGK, PIGS, PIK3CG, PIP4K2A, PIR, PITHD1, PITPNB, PKN1, PKN2, PKP2, PLA2G4F, PLCD1, PLCG1, PLD3, PLEKHA1, PLEKHO2, PLOD1, PNKD, PNN, POGZ, POLR1C, POLR2B, POSTN, POTEI, POTEJ, PPAT, PPDPF, PPIL4, PPM1F, PPOX, PPP1R12C, PPP1R1A, PPP1R9B, PPP2R5D, PPP4C, PPP6R2, PRAF2, PREB, PRKAA2, PRKACB, PRKACG, PRKAG1, PRKCD, PRPF38A, PRPF40A, PRPF6, PRPSAP2, PRRC1, PRSS1, PRSS2, PSMA4, PSMD14, PSMD4, PSME3, PTBP2, PTGS1, PTPN1, PTPN6, PTPRG, PUF60, PXDN, PYGL, RAB11FIP3, RAB12, RAB1A, RAB25, RAB29, RAB35, RAB3D, RAB3GAP1, RAB4A, RAB8A, RABGGTA, RAC2, RAD23B, RALB, RALGAPA2, RAP1GDS1, RASAL1, RBBP7, RBBP9, RBM15, RBM17, RBMX, RBMXL1, RCC1, RDH10, REPS1, RER1, RFC4, RHOC, RIC8A, RIGI, RNF14, RNF31, RNMT, ROGDI, RP2, RPL28, RPL35, RPL35A, RPLP1, RPP30, RPRD1A, RPS27, RPS6KA1, RRP12, RWDD1, S100A6, SAMHD1, SART1, SCAF8, SCARB2, SDCBP, SDR39U1, SEC11C, SEC24C, SEC61A1, SEC61B, SEPSECS, SERPINF2, SF3B5, SFRP1, SH3BGRL3, SH3GL2, SH3KBP1, SHBG, SIGLEC1, SLAIN2, SLC12A2, SLC22A5, SLC25A18, SLC25A22, SLC25A5, SLC25A6, SLC2A2, SLC39A11, SLFN5, SLTM, SMAD1, SMAD2, SMAD3, SMAP2, SMARCA1, SMARCA4, SMARCA5, SMARCB1, SMC3, SMCHD1, SNCA, SNTB2, SNX30, SORT1, SPIN1, SPIN3, SPON1, SPTA1, SPTLC2, SREK1, SRM, SRP54, SRPRB, SRR, SRSF3, SSH3, STAB1, STAM2, STAT1, STAT2, STAT3, STAT5B, STK25, STT3B, STX6, STXBP1, SUGP2, SUMF2, SUMO1, SUPT5H, SYNE1, TAF15, TAOK3, TBC1D15, TBC1D9B, TBCE, TCEA1, TCEAL4, THEM6, THOC3, THOC6, THSD4, TIA1, TIMM9, TIMMDC1, TINAGL1, TIPRL, TJP3, TLN2, TMBIM1, TMEM119, TMEM160, TMEM167A, TMEM38B, TMEM63A, TMEM65, TNPO3, TOMM20, TOMM7, TP53BP1, TP53RK, TPBG, TPM2, TPM4, TPP2, TPRKB, TRAPPC1, TRAPPC3, TRIM2, TRMT61A, TSC22D2, TSG101, TSNAX, TTC39B, TUBA1A, TUBB1, TUBB2A, TUBB2B, TUBB3, TUBB4A, TUBG1, TUBGCP6, TWF2, TXLNA, UBA3, UBE2V2, UBE4A, UBL4A, UBLCP1, UBQLN2, UBR4, UBXN7, UFC1, UFSP2, UMOD, UNC119, UNC45A, USE1, UTP14A, VASP, VPS11, VPS13C, VPS18, VPS37B, VPS52, VTI1B, VTN, VWA2, VWA5A, VWF, WARS2, WDR37, WDR55, WIPF1, WNT9B, XAB2, XPO4, XPOT, XRN2, YBX3, YTHDF2, ZC3H15, ZC3HAV1, ZCCHC8, ZNF512
